Paper: PMC3076610
Source: Rummagene, which extracts columns of genes from supplementary tables. Genes are given as human symbols even where the study used another organism, and not in the table's order.

Column: v1.xml-Table_1-Gene
Genes (11): CREBBP, ASMTL, KRAS, FLT3, NF1, ERG, PAX5, TP53, PTPN11, TUSC3, NRAS
